Paper: PMC7803963
Source: Rummagene, which extracts columns of genes from supplementary tables. Genes are given as human symbols even where the study used another organism, and not in the table's order.

Column: 42003_2020_1583_MOESM4_ESM.xlsx-3_Top_SNP_associations-Unnamed_11
Caption: the Wisconsin Alzheimer’s Disease Research Center (WADRC) and Wisconsin Registry for Alzheimer’s Prevention (WRAP) studies**1**  Supplementary Data 1
Genes (12): ALMS1 DPYS NAT16 NAT8 PHYHD1 PNP PTER PYROXD2 SLC13A3 SLC6A20 UGT1A4 UNC119B

Column: 42003_2020_1583_MOESM4_ESM.xlsx-4_All_significant_SNPs-Unnamed_37
Caption: the Wisconsin Alzheimer’s Disease Research Center (WADRC) and Wisconsin Registry for Alzheimer’s Prevention (WRAP) studies**1**  Supplementary Data 1
Genes (38): ACADS ALMS1 AP1S1 ARL17A C12orf43 CABP1 DOLK DPYS DUSP11 EEF1D GSDMD HPS1 LRP12 MLEC MOGAT3 MROH6 NAPRT NAT16 NAT8 NUP188 OASL OCSTAMP PHYHD1 PNP PTER PYCR3 PYROXD2 SACM1L SH3GLB2 SLC13A3 SLC6A20 SPPL3 TIGD5 UGT1A4 UNC119B VGF ZNF623 ZNF707

Column: 42003_2020_1583_MOESM4_ESM.xlsx-5_Significant_eQTLs-Unnamed_10
Caption: the Wisconsin Alzheimer’s Disease Research Center (WADRC) and Wisconsin Registry for Alzheimer’s Prevention (WRAP) studies**1**  Supplementary Data 1
Genes (62): ACADS ALMS1 AP1S1 C12orf43 C1QL3 CABP1 CCT7 COQ5 COX6A1 CRAT DCSTAMP DOLK DOLPP1 DUSP11 EEF1D ENDOG EPPK1 EXOSC7 GFUS GSDMD HNF1A HPS1 ID4 LIMD1 LRP12 MLEC MOGS MORN3 MROH6 NAPRT NAT16 NAT8 NUP188 OASL OSGEP PHYHD1 PNP PTER PYCR3 PYROXD2 RIMS2 SH3GLB2 SIRT4 SLC13A3 SLC2A10 SLC39A4 SPATA25 SPOUT1 SPPL3 TIGD5 TOP1MT TP53RK TPRKB UGT1A6 UNC119B VGF ZC3H3 ZFP41 ZNF334 ZNF623 ZNF707 ZNHIT1
